Paper: PMC9886283 (part 112 of 238)
Gene lists read by software from the paper's tables and supplementary files (Rummagene). Names were converted to human gene symbols, whatever the organism studied; row order is not kept.

Column: Table1.XLSX-target_module_dn_symbol-Unnamed_68
Caption: Click here for additional data file
Genes (2380): AAGAB AARS1 AASDHPPT AATF ABCB9 ABCC2 ABCD1 ABCE1 ABCF3 ABHD3 ACACA ACAN ACAT2 ACBD3 ACD ACKR3 ACLY ACO1 ACOT11 ACOT13 ACOT7 ACOT9 ACP3 ACP6 ACSL1 ACTN1 ACTR6 ACTR8 ACVR1B ACYP1 ADAM11 ADAM30 ADAM9 ADAMTS1 ADAMTSL2 ADAP2 ADARB2 ADCY3 ADCY8 ADGRL4 ADH1A ADH5 ADI1 ADIPOR2 ADRA2C ADSL AEBP1 AFG3L2 AGAP1 AGPAT4 AHI1 AHSA1 AIMP1 AIRIM AJAP1 AK2 AK4 AKR7A2 AKT1 ALAS1 ALDH3B1 ALDH9A1 ALDOA ALOXE3 ALPK1 ALS2CL AMD1 AMDHD2 AMOT AMPD1 AMT ANGPTL4 ANKH ANKHD1 ANKRA2 ANKRD1 ANKRD11 ANKRD17 ANKRD28 ANO2 ANP32B ANXA3 ANXA5 ANXA7 AOAH AOC2 AOC3 AP1S1 AP2B1 AP2S1 AP3B2 AP3M2 AP4E1 AP4S1 AP5Z1 APBB3 APEX1 APOL1 APOO APP AQP4 AQP5 ARAP2 ARFGAP2 ARFGEF1 ARFIP2 ARG1 ARG2 ARHGAP19 ARHGAP22 ARHGAP32 ARHGDIB ARHGEF1 ARHGEF10 ARHGEF10L ARHGEF16 ARHGEF5 ARHGEF7 ARID4B ARID5A ARL2 ARL4C ARL5A ARL6IP1 ARL6IP4 ARL6IP5 ARMC6 ARMCX1 ARNT ARNT2 ARPC1B ARPC4 ARPC5 ARPP19 ARSD ASAP2 ASAP3 ASB7 ASB8 ASCC1 ASF1B ASIC2 ASIC3 ASPHD1 ASPM ATF1 ATG13 ATG2A ATG9A ATM ATN1 ATP1B1 ATP1B2 ATP1B3 ATP2C1 ATP5F1A ATP5F1B ATP5IF1 ATP5MC1 ATP5MC2 ATP5MC3 ATP5MJ ATP5PD ATP6AP1 ATP6V0B ATP6V0E1 ATP6V1A ATP6V1B2 ATP6V1D ATP6V1G1 ATPAF2 ATRAID AURKA AURKB AVPR1A AXL AZGP1 AZIN1 B3GALNT1 B3GALT2 B3GALT4 B4GALT5 B4GAT1 BAALC BAG2 BAG3 BAG6 BANF1 BATF BATF3 BAX BAZ1A BBOX1 BCL2L13 BCL7C BCL9 BECN1 BEGAIN BEND5 BEX3 BIRC5 BLMH BLTP2 BLVRA BLZF1 BMI1 BMP7 BMPR2 BMS1 BMX BNC1 BNIP3L BOP1 BORA BPHL BRD3 BRD9 BRINP1 BRPF1 BSDC1 BTBD1 BTBD2 BTF3 BTG3 BTN3A2 BUB1 BUB1B BUB3 BUD23 C11orf68 C14orf132 C19orf53 C1RL C2CD3 C2CD5 C3 C5orf22 CA2 CACFD1 CACNA1C CACNA2D1 CACNA2D2 CADM3 CALCOCO1 CALU CALY CAMK1D CAMK1G CAMK2N1 CAMKMT CAMSAP2 CAND1 CANT1 CAP1 CAPN1 CAPNS1 CAPZA1 CARD10 CARHSP1 CASC3 CASD1 CASK CASKIN2 CAST CAT CAVIN1 CBFB CBR4 CBX1 CBX3 CBX4 CBX5 CBX6 CBX7 CBX8 CBY1 CCDC106 CCDC177 CCDC28A CCDC28B CCDC57 CCDC59 CCDC6 CCDC69 CCDC81 CCDC85B CCDC86 CCK CCL11 CCL4 CCN5 CCNA2 CCNB2 CCND1 CCND2 CCND3 CCNE2 CCNF CCNH CCNI CCNJL CCNT1 CCNT2 CCRL2 CCT3 CCT4 CCT7 CD151 CD1C CD1D CD226 CD28 CD300C CD320 CD40 CD46 CD59 CD6 CD68 CD7 CD81 CD9 CDC123 CDC14A CDC20 CDC25A CDC25B CDC42 CDC42BPA CDC45 CDC6 CDC7 CDCA3 CDCA4 CDCA8 CDH15 CDH5 CDK1 CDK19 CDK2AP2 CDK4 CDK6 CDK7 CDK9 CDKL1 CDKL2 CDKL3 CDKN1C CDKN2B CDKN2D CDKN3 CDT1 CDV3 CEBPB CELF2 CENPA CENPC CENPF CENPT CEP15 CEP152 CEP162 CEP295 CEP63 CERS4 CETN2 CETN3 CFAP44 CFAP46 CFLAR CHAC1 CHERP CHI3L1 CHML CHMP1B CHMP2B CHMP4A CHMP6 CHMP7 CHPT1 CHRNB1 CHST11 CHST12 CHST15 CHST8 CHSY1 CHTOP CHUK CIAO2B CIB1 CIC CILK1 CINP CIRBP CIRSR CISD1 CISH CIT CKB CLCA4 CLCN6 CLDN11 CLDN15 CLDN5 CLEC10A CLEC4A CLEC7A CLIC1 CLIC4 CLPB CLPTM1 CLSTN1 CLTC CMAS CMTM6 CNDP2 CNGA1 CNIH1 CNNM1 CNOT7 CNOT8 CNOT9 CNPY2 CNR2 CNTLN CNTN2 COA1 COA4 COASY COCH COG2 COG4 COIL COL17A1 COL21A1 COL4A1 COL4A4 COL5A3 COL9A1 COL9A3 COLEC11 COLEC12 COMMD10 COMMD4 COMMD8 COMMD9 COPA COPB2 COPG1 COPS3 COPS8 COPZ1 COQ10B COQ2 COQ7 CORIN CORO1A CORO2A COTL1 COX11 COX15 COX17 COX5A COX7A2 COX7B COX7C COX8A CPLANE1 CPLX2 CPM CPNE1 CPNE3 CPSF6 CPTP CRABP2 CRBN CREB3L1 CREB3L2 CRELD1 CRELD2 CRHBP CRHR1 CRIP2 CRYM CRYZ CRYZL1 CSE1L CSF1 CSK CSNK1A1 CSNK2A2 CSNK2B CSRNP3 CSRP1 CTBP1 CTNNBIP1 CTNND1 CTNND2 CTSG CTSL CTTN CUEDC1 CUL4B CUTC CWH43 CXCL10 CXCL2 CXCL3 CXXC1 CYBRD1 CYC1 CYCS CYP2D6 CYP2J2 CYP2R1 CYP3A4 CYP4B1 CYP4F11 CYP7A1 CYRIA CYTH1 CZIB DAG1 DAGLA DAP3 DAPP1 DARS1 DARS2 DBF4 DBF4B DBP DBT DCHS1 DCLK2 DCTD DCTN1 DCTN4 DCTN5 DCTN6 DCTPP1 DCXR DDB2 DDN DDR2 DDRGK1 DDX10 DDX18 DDX39A DDX46 DDX5 DECR2 DEK DENND1B DENND3 DENND4B DENND4C DENR DERA DET1 DHCR7 DHFR DHRS1 DHRS11 DHRS7B DHRS9 DHX15 DHX29 DHX32 DHX35 DIAPH2 DIO1 DIP2C DIPK1A DIPK2B DKC1 DKK1 DKK3 DLD DLG2 DLG3 DLGAP1 DLGAP4 DLGAP5 DLST DLX5 DMAC2 DNA2 DNAI4 DNAJA1 DNAJA3 DNAJB14 DNAJB5 DNAJB9 DNAJC10 DNAJC17 DNAJC2 DNAJC28 DNAJC8 DNAJC9 DNM3 DNMT1 DNMT3A DOCK10 DOCK3 DPF2 DPH2 DPY19L1 DPYSL2 DPYSL3 DRAP1 DRC3 DRG2 DSC1 DSTYK DTL DTX3 DTYMK DUS1L DUSP11 DUSP14 DUSP26 DUSP3 DYNC1H1 DYNC1I1 DYNC1I2 DYNLT3 DYRK1A DYRK4 DYSF E2F3 EAPP EBF2 EBNA1BP2 EBP ECD ECHS1 ECPAS EDEM1 EDF1 EDN1 EDNRA EEF1A1 EEF1D EEF1E1 EFCAB11 EGFL6 EHMT2 EIF1 EIF2B1 EIF2S1 EIF3E EIF3F EIF4A1 EIF4B EIF4E EIF4EBP1 EIF4EBP2 EIF5 ELAC2 ELOVL1 ELOVL6 ELP1 EMC6 EMC7 EMC9 EML3 EML4 ENDOG ENO1 ENOPH1 ENOX2 ENTPD4 ENTR1 EP400 EPB41L5 EPHB4 EPHB6 EPHX2 EPN3 EPRS1 EPS8L1 ERBB2 ERCC6L ERG28 ERH ERLIN2 ERN1 ERP44 ESD ESPL1 ETFA ETFB ETV3 ETV4 EVA1B EXOSC8 EXTL2 EYA2 EZH1 EZH2 F2R FA2H FAAP100 FABP3 FABP5 FAF1 FAM107A FAM114A1 FAM120A FAM162A FAM174B FAM216A FANCG FASTKD2 FAT2 FBL FBLN5 FBP1 FBXL18 FBXO21 FBXO28 FBXO40 FCN3 FCRL2 FDFT1 FEM1B FEN1 FEZF2 FFAR3 FGD2 FGR FIRRM FKBP10 FKBP1A FKBP2 FKBP3 FKRP FLOT1 FLOT2 FLT1 FMO5 FMOD FN1 FNBP4 FOSL1 FOSL2 FOXA2 FOXF2 FOXJ3 FOXM1 FOXO3 FOXO4 FPGT FRMD4A FST FSTL1 FSTL3 FTO FTSJ1 FUS FUT1 FUT3 FUT8 FXN FXR1 FXR2 FXYD1 FZD5 FZD7 G3BP1 G6PC3 G6PD GAA GABBR1 GABPA GABPB1 GABRA2 GABRA4 GABRB1 GABRD GAD1 GADD45A GAL3ST4 GALE GALK2 GALNT1 GALNT2 GAPVD1 GAR1 GART GAS1 GAS6 GAS7 GATAD2A GBP1 GCK GCLM GCNT1 GDAP2 GDF15 GDI2 GET1 GFPT1 GFUS GGCT GGNBP2 GHITM GID8 GINS2 GINS4 GIT1 GJA5 GJC1 GJC2 GLB1 GLE1 GLRB GLRX GLRX3 GLUD2 GMDS GMEB2 GMPPA GMPR GNAI3 GNAS GNE GNG12 GNPAT GOLGA2 GOLGA7 GOLT1B GON4L GOSR1 GOSR2 GOT1 GPBP1L1 GPN1 GPR137 GPR143 GPR161 GPR4 GPR87 GPRASP1 GPX3 GRAP2 GRB10 GRIA4 GRIK4 GRIK5 GRIN2C GRK4 GRM1 GRN GSDMB GSDMD GSDME GSPT1 GSTA3 GSTP1 GTF2A2 GTF2E1 GTF2H4 GTF3A GTPBP2 GTPBP4 GTSE1 GYS1 GZMA H2AC6 H2AX H2BC9 HACD3 HADH HAND2 HAPLN2 HAT1 HAUS4 HBP1 HCCS HDAC1 HDAC2 HDAC5 HDGF HDHD5 HEATR1 HEATR6 HELLS HEPH HERC4 HHEX HIF1A HIGD1A HILPDA HIRIP3 HJURP HK1 HLA-E HLTF HLX HMBS HMG20B HMGB2 HMGCR HMGCS1 HMGN2 HMMR HNRNPA1 HNRNPA2B1 HNRNPAB HNRNPC HNRNPF HNRNPH1 HNRNPM HOOK2 HOXA10 HOXA3 HOXB3 HOXC13 HOXC8 HOXD9 HPF1 HPS4 HRAS HRH3 HRK HS1BP3 HSBP1 HSD17B10 HSD17B11 HSDL2 HSPA12A HSPA8 HSPB1 HSPD1 HUS1 HYAL1 HYAL4 IARS2 ICAM3 ICMT IDI1 IFIH1 IFIT3 IFNAR1 IFRD2 IFT122 IFT25 IFT38 IFT56 IFT70A IGF1R IGF2R IGFBP4 IGSF1 IKZF5 IL12RB2 IL15RA IL17RB IL17RC IL18 IL20RA IL22RA1 IL36R IL6ST ILF2 ILK ILRUN IMPACT IMPDH2 ING3 ING4 INSIG1 INSM1 IPO7 IQCK IQGAP1 IRF2BP1 IRF8 IRS2 IRX5 ISYNA1 ITCH ITGA8 ITGB1BP1 ITGB1BP2 ITGB3BP ITGB5 ITM2C ITSN2 JADE1 JADE2 JAG1 JAK3 JCAD JHY JMJD4 JPT1 JUP KALRN KANK2 KAT6A KBTBD11 KCNB1 KCNC1 KCND2 KCNH6 KCNIP2 KCNJ16 KCNJ9 KCNK12 KCNMB2 KCNMB3 KCNMB4 KCTD17 KCTD20 KDELR1 KDELR2 KDM1A KDM3A KDR KEAP1 KHDC4 KHDRBS1 KHNYN KIAA0232 KIAA0319L KIF11 KIF14 KIF15 KIF16B KIF18A KIF18B KIF20A KIF22 KIF2C KIFAP3 KITLG KL KLF10 KLF13 KLF7 KLF8 KLF9 KLHL25 KLK1 KLK10 KPNA2 KPNA3 KPNA4 KRT10 KRT18 KRT23 KRT32 KRT8 KRT9 L3MBTL1 LAD1 LAMA4 LAMB1 LAMC3 LAMP1 LAMP2 LARP4 LARS2 LATS1 LBR LDHB LEPR LETMD1 LGALS4 LHCGR LHFPL2 LHPP LIAS LIG1 LIG3 LILRB1 LIMD2 LIMK2 LIMS2 LIN37 LIN7B LIPA LITAF LMTK1 LOXL2 LPCAT1 LPGAT1 LRP10 LRPAP1 LRRC14 LRRC32 LRRC36 LSAMP LSM3 LSM4 LSM5 LSM7 LSM8 LST1 LTBP4 LUC7L3 LUZP2 LXN LY6G6C LYRM1 LZTR1 MACF1 MACROD1 MACROH2A2 MAD2L1 MAD2L1BP MAFF MALT1 MAN2A2 MAN2B1 MANSC1 MAP1LC3B MAP2 MAP2K2 MAP2K3 MAP2K7 MAP3K2 MAPK10 MAPK1IP1L MAPK8IP3 MAPKAPK2 MAPRE3 MAU2 MAVS MBD1 MBNL1 MBTD1 MC4R MCF2L MCM10 MCM3 MCM4 MCM5 MCM6 MCM7 MCOLN3 MCUB MDFIC MDH1 MDM2 MDN1 MEA1 MEAK7 MED16 MED25 MED27 MEGF8 MEIS2 MELK MEST METTL1 METTL17 METTL22 METTL9 MFAP4 MFHAS1 MFN2 MGAT4C MGLL MGRN1 MICAL2 MICU1 MID2 MINDY2 MIOS MKLN1 MKNK2 MKRN2 MLC1 MLEC MLLT10 MLST8 MMP12 MMP24 MMP27 MMP3 MOCS1 MOCS3 MPG MPV17 MPZ MREG MRM1 MRM3 MRPL12 MRPL16 MRPL19 MRPL2 MRPL20 MRPL23 MRPL28 MRPL57 MRPS16 MRPS2 MRPS27 MRPS28 MRPS30 MRPS35 MRPS7 MSANTD2 MSN MSR1 MSRB2 MST1R MT1E MT1M MT2A MT3 MTCH2 MTERF3 MTHFD2 MTIF2 MTMR12 MTPAP MTSS2 MUL1 MXI1 MXRA5 MYBL1 MYBL2 MYCBP MYDGF MYH7B MYL6B MYL9 MYLK3 MYO1C MYO1F N4BP1 N4BP3 NAA16 NAA50 NAALADL1 NACAD NACC2 NAE1 NAIP NALF2 NAMPT NAP1L4 NAPG NAT10 NBL1 NCAPD2 NCAPG NCAPG2 NCDN NCK2 NCOR1 NCR3 NDC80 NDE1 NDUFA1 NDUFA3 NDUFA5 NDUFAF4 NDUFB1 NDUFB11 NDUFB5 NDUFB6 NDUFB7 NDUFC1 NDUFS3 NDUFS7 NDUFS8 NDUFV1 NECAP2 NECTIN2 NEDD9 NEFH NEK11 NEK7 NELFB NEMP1 NENF NET1 NFASC NFATC4 NFIB NFKBIE NFKBIL1 NGDN NHEJ1 NHP2 NID1 NIN NIPA2 NIPSNAP1 NISCH NIT2 NLE1 NLGN3 NLGN4Y NME4 NME7 NMI NMNAT2 NMT2 NNAT NOC3L NOCT NOL9 NOLC1 NOP16 NOP56 NOSIP NOTCH1 NPC1 NPEPL1 NPLOC4 NPM3 NPR2 NPRL3 NPTN NPTX2 NQO1 NR2F2 NR2F6 NRAS NRDC NRDE2 NRF1 NRIP1 NRIP3 NRL NT5C NT5DC2 NT5E NTAQ1 NUCKS1 NUCLEOLIN NUDCD3 NUDT2 NUDT9 NUFIP1 NUP153 NUP188 NUP37 NUP43 NUP62 NUP85 NUP88 NUP98 NUSAP1 NVL NXN OGG1 OLA1 OMD OMG OPA3 OR12D3 ORAI3 ORC1 OS9 OSBP OSBPL10 OSBPL1A OSGIN2 OXA1L OXLD1 OXSR1 P4HA2 PAFAH1B1 PAIP1 PAK1IP1 PAK4 PAK5 PALB2 PALMD PALS1 PAM PAN2 PAPOLG PAPPA PAPSS2 PAQR4 PARK7 PARM1 PARP1 PARP11 PARP2 PARP4 PARVA PATZ1 PAX6 PAXIP1 PBK PBRM1 PCBD1 PCCB PCDH1 PCDH8 PCDH9 PCDHGA3 PCDHGC3 PCGF2 PCM1 PCMT1 PCNA PCNT PCP4 PCTP PCYOX1L PCYT1B PDCD11 PDCD1LG2 PDCD2 PDCD5 PDCD6 PDCD6IP PDCL PDE1C PDE4B PDE6B PDGFA PDGFB PDGFD PDHB PDIA4 PDIA5 PDLIM3 PDLIM4 PDPN PDPR PDS5A PDXDC1 PEBP1 PEG10 PEG3 PELI2 PES1 PEX13 PEX5 PEX5L PFDN2 PFDN5 PFKP PFN1 PGAM1 PGAP3 PGF PGLS PGM1 PGM5 PGRMC1 PHACTR4 PHF20L1 PHF24 PHGDH PHKA2 PHLPP1 PI4K2A PID1 PIGA PIGF PIGH PIK3CA PIK3CD PIK3R3 PIK3R5 PIN1 PIN4 PIP4K2B PKD1 PKM PKMYT1 PLA1A PLA2G15 PLA2G4A PLA2G4C PLAAT3 PLAGL2 PLCH2 PLD2 PLEKHA6 PLEKHF1 PLEKHM1 PLK4 PLOD1 PLP1 PLPP2 PLTP PMM2 PMPCA PMPCB PNKP PNP PNPLA4 PODXL POGK POLR2B POLR2D POLR2H POLR2I POLR2L POLR3G POLR3K PON3 POP1 POP4 POP5 POU3F3 POU6F1 PPA2 PPAT PPCDC PPIF PPIH PPIP5K1 PPP1CA PPP1CC PPP1R14B PPP1R37 PPP1R8 PPP2CB PPP2R1A PPP2R2A PPP2R3C PPP2R5A PPP2R5E PPP3CB PPP3R1 PPP4R1 PPP4R3A PPRC1 PRAF2 PRAMEF10 PRCC PRCP PRDM2 PRDX1 PRELID3A PRELID3B PRKACA PRKAG1 PRKAG2 PRKAR2A PRKAR2B PRKCSH PRKDC PRKG1 PRKN PRMT1 PRMT5 PROCR PROM1 PROX1 PRPF31 PRPF4 PRPF8 PRPH2 PRPS2 PRR14 PRRG1 PRUNE1 PRUNE2 PSAT1 PSEN2 PSIP1 PSMA3 PSMA4 PSMA7 PSMB1 PSMB3 PSMB4 PSMB7 PSMC1 PSMC6 PSMD12 PSMD14 PSMD3 PSMD4 PSMD8 PSME1 PSME2 PSME3 PSMG1 PSMG2 PSPH PSRC1 PSTPIP1 PTCD2 PTCD3 PTER PTGES2 PTGES3 PTGIR PTK2 PTP4A2 PTPN1 PTPN12 PTPN2 PTPRCAP PTPRF PTPRK PTPRM PTPRU PTRH2 PTTG1 PUF60 PUM1 PWP1 PXDN PXN PYCR1 PYCR3 QDPR QKI RAB11A RAB11B RAB11FIP5 RAB33B RAB40B RAB5C RAB6A RABEP1 RABGAP1 RACGAP1 RACK1 RAD21 RAD23A RAD51 RAD51B RAD52 RAD54B RAD54L RAD9A RADX RAE1 RALA RALGPS2 RALY RALYL RAMP3 RANBP1 RANBP10 RANBP6 RAPGEF3 RAPGEF4 RAPSN RASA2 RASAL2 RASGRP2 RASGRP3 RASSF8 RB1 RBBP4 RBCK1 RBM10 RBM14 RBM23 RBM26 RBM3 RBM41 RBM42 RCN2 RDH11 RDX RECQL REEP4 RELN RER1 RERE RFC2 RFK RFTN1 RFX3 RFX5 RGCC RGS20 RHBDF2 RHBDL1 RHEB RHOT1 RIF1 RIN2 RIT1 RIT2 RLIG1 RMC1 RMDN1 RNASE1 RNASEH1 RNASEH2A RND3 RNF10 RNF114 RNF115 RNF122 RNF130 RNF146 RNF208 RNF220 RNF31 RNF4 RNF40 RNFT1 RNGTT RNH1 RNMT RNPS1 RORA RORC RPA1 RPA4 RPAP2 RPAP3 RPH3AL RPIA RPL14 RPL15 RPL17 RPL19 RPL23A RPL26L1 RPL27 RPL27A RPL28 RPL31 RPL35 RPL35A RPL36 RPL36AL RPL37 RPL37A RPL41 RPL6 RPL7 RPLP0 RPLP1 RPN1 RPN2 RPRD2 RPS13 RPS15A RPS16 RPS19 RPS23 RPS24 RPS27A RPS4Y1 RPS6 RPS6KA1 RPS6KA6 RPS7 RPS8 RPSA RPUSD2 RRAS2 RREB1 RRP15 RRP1B RRS1 RSL24D1 RSPH14 RTN2 RTN3 RTP4 RUFY3 RUNX1T1 RUNX2 RUVBL1 RUVBL2 RWDD1 RWDD2A S100A14 S100A4 S100A6 SACM1L SACS SALL2 SAMD14 SAMD4A SAMD4B SAP130 SAP30BP SAR1A SARDH SART3 SCAF8 SCAMP3 SCAND1 SCCPDH SCD SCFD1 SCGB1D2 SCN3A SCN7A SCN8A SCNN1A SCRN3 SDCBP SDF4 SDHAF3 SDHB SDR39U1 SEC11A SEC14L5 SEC23IP SEC24A SEC61A1 SEC61G SEH1L SELENBP1 SEMA3C SEMA3F SEMA6B SENP3 SENP7 SEPHS1 SERBP1 SERGEF SERINC3 SERPINB13 SERPINB2 SERPINB4 SETD1B SF3B3 SF3B5 SFPQ SFRP1 SGCA SGCB SGCE SGCG SGF29 SGSH SH2B2 SH2D3A SH3BP4 SH3GL2 SHARPIN SHB SHCBP1 SHISAL1 SHLD2 SHOC2 SHQ1 SIGLEC7 SIGLEC9 SIGMAR1 SIK3 SINHCAF SIRPA SIRT4 SKIC2 SKP1 SKP2 SLBP SLC12A5 SLC12A9 SLC14A1 SLC16A4 SLC16A6 SLC17A6 SLC1A3 SLC22A3 SLC22A5 SLC24A2 SLC25A14 SLC25A17 SLC25A20 SLC25A22 SLC25A3 SLC25A46 SLC25A6 SLC26A2 SLC26A4 SLC27A5 SLC29A2 SLC29A3 SLC2A11 SLC2A6 SLC2A9 SLC30A1 SLC30A9 SLC35B1 SLC35D1 SLC38A1 SLC38A10 SLC38A2 SLC39A1 SLC3A2 SLC43A3 SLC44A1 SLC4A3 SLC5A1 SLC6A9 SLC75A1 SLC7A4 SLC7A5 SLC7A7 SLC8A1 SLC9A2 SLCO2A1 SLCO3A1 SLK SLPI SMAD5 SMAD7 SMARCA4 SMARCC1 SMARCD1 SMARCD2 SMARCE1 SMC4 SMC6 SMNDC1 SMS SMUG1 SMYD5 SNAP29 SNAPC1 SNAPC5 SNF8 SNRNP200 SNRPA SNRPC SNRPD1 SNRPE SNRPF SNRPG SNRPN SNTA1 SNW1 SNX17 SNX6 SORBS1 SORL1 SOS1 SOX18 SP1 SPATA2 SPCS1 SPDL1 SPHK2 SPP1 SPR SPRR1B SPRYD7 SPSB3 SPTAN1 SPTBN1 SPTBN4 SPTSSA SQSTM1 SRP54 SRPK3 SRRM1 SRRT SRSF3 SRSF6 SRSF7 SSBP3 SSNA1 SSR2 SSX7 ST13 ST3GAL1 ST7 ST8SIA3 ST8SIA4 STARD5 STAT6 STIL STK17B STK25 STK26 STK38 STMN1 STON1 STRN STUB1 STX10 STX2 STX4 STX6 SUB1 SUCO SUGP1 SUPT16H SUSD4 SUV39H1 SVEP1 SYN1 SYNRG SYPL1 SYT11 SZT2 TACC3 TACSTD2 TADA3 TAF10 TAF1B TAF5L TANK TARBP1 TARS1 TATDN2 TBC1D17 TBC1D2 TBC1D5 TBCA TBCB TBKBP1 TBL1XR1 TBP TBX19 TBX21 TCEA1 TCEA2 TCEAL2 TCERG1 TCF3 TCFL5 TDG TEAD3 TECR TEFM TEKT2 TELO2 TENT4A TEP1 TERF1 TERF2IP TERT TET3 TEX2 TEX261 TFAM TFAP2A TFAP4 TFDP2 TFG TFPI TFPI2 THAP3 THAP7 THBS2 THEMIS2 TIE1 TIMCC TIMELESS TIMM10 TIMM13 TIMM17B TIMM44 TIMM8B TIMM9 TIMP3 TIPARP TIPIN TK1 TLCD3A TLE1 TLK2 TM9SF3 TMBIM1 TMC6 TMCC1 TMCO1 TMED10 TMED2 TMED3 TMEM106C TMEM109 TMEM11 TMEM123 TMEM147 TMEM14B TMEM165 TMEM177 TMEM184C TMEM222 TMEM223 TMEM33 TMEM35A TMEM40 TMEM43 TMEM50A TMEM51 TMEM74B TMEM97 TMF1 TMPO TMX1 TNFRSF10D TNFRSF11A TNFRSF14 TNFRSF17 TNFRSF21 TNFRSF9 TNFSF15 TNFSF8 TNIK TNIP1 TNK2 TNKS TNKS2 TNN TNNI3K TOMM20 TOMM22 TOMM34 TOMM70 TOP2A TOPBP1 TOR1A TOX3 TP73 TPCN1 TPI1 TPM1 TPO TPRKB TPX2 TRAF5 TRAIP TRANK1 TRAP1 TRAPPC11 TRAPPC14 TRAPPC2L TRAPPC3 TRAPPC4 TREM2 TREX2 TRHDE TRIAP1 TRIB3 TRIM2 TRIM24 TRIM28 TRIM45 TRIM66 TRIP13 TRIP6 TRMT112 TRMT13 TRMT61A TRMT61B TRPC6 TRPM1 TRPS1 TSC22D4 TSKS TSKU TSLIG2 TSLIG3A TSNAXIP1 TSPAN1 TSPAN2 TSPAN3 TSPAN4 TSPAN6 TSPO TSPYL2 TTBK2 TTC38 TTI1 TTK TTYH1 TUBA1A TUBB TUBB3 TUBB4B TUBG2 TUFM TUSC3 TVP23B TWF2 TXLNA TXNDC9 TXNRD1 TYMS TYRP1 U2AF1 U2AF2 UAP1 UBA3 UBA52 UBAP2L UBE2C UBE2G2 UBE2M UBE2Q1 UBE2V2 UBE2W UBE2Z UBE3C UBN1 UBR2 UBR7 UBTD1 UBXN6 UCHL1 UCHL5 UCK2 UCP2 UFM1 UGCG UGDH UGGT1 UIMC1 ULK1 UMPS UNC119B UNC13A UNC5B UNC5C UNG UPB1 UPK1A UQCR10 UQCRC2 UQCRH UQCRQ URB2 URGCP URI1 URM1 UROS USF2 USP14 USP21 USP22 USP25 USP27X USP3 USP39 USP46 USP47 USP6NL USP8 USP9X UTP11 UTP18 UTP20 UTP3 UXT VAPA VAPB VARS1 VAT1 VAV1 VDAC1 VDAC2 VEGFA VEGFB VGLL4 VHL VILL VIM VIPR1 VPS11 VPS28 VPS37C VPS4A VPS53 VPS54 VRK1 VSIG4 VTI1B VTN VWA8 WAPL WASF2 WASF3 WASHC4 WASHC5 WASL WDR11 WDR12 WDR13 WDR18 WDR43 WDR44 WDR47 WDR59 WDR6 WDR62 WDR74 WIPI1 WNT5A WRAP53 WWC2 WWC3 XAB2 XBP1 XCL1 XDH XK XPC XPO1 XPO6 XPOT XRCC5 XYLT2 YBX1 YBX3 YIPF2 YKT6 YLPM1 YME1L1 YPEL1 YWHAZ ZBED1 ZBTB10 ZBTB22 ZBTB24 ZBTB38 ZBTB39 ZBTB6 ZC3H13 ZC3H3 ZCWPW1 ZDHHC24 ZDHHC3 ZDHHC6 ZFHX4 ZFP2 ZFP64 ZFP69B ZFR2 ZFTRAF1 ZFYVE26 ZKSCAN4 ZKSCAN5 ZKSCAN8 ZMYM3 ZMYM5 ZMYND10 ZNF132 ZNF140 ZNF154 ZNF165 ZNF180 ZNF195 ZNF200 ZNF215 ZNF225 ZNF235 ZNF24 ZNF254 ZNF273 ZNF277 ZNF280B ZNF280D ZNF281 ZNF32 ZNF335 ZNF33B ZNF343 ZNF384 ZNF395 ZNF426 ZNF473 ZNF500 ZNF506 ZNF518A ZNF536 ZNF544 ZNF551 ZNF562 ZNF580 ZNF74 ZNF750 ZNF804A ZNF821 ZSCAN32 ZSCAN9 ZSWIM8
